Paper: PMC9489943
Source: Rummagene, which extracts columns of genes from supplementary tables. Genes are given as human symbols even where the study used another organism, and not in the table's order.

Column: DataSheet1.DOCX-1-MyList
Caption: Click here for additional data file
Genes (24): ABCC1, ABCG2, ADORA1, ADORA2A, ADORA3, CA12, CBR1, CYP19A1, CYP1B1, EIF4A1, EPHX2, HSD17B1, MAOB, MMP12, MMP13, PTGS1, SHBG, SLC28A3, SLC5A1, SLC5A2, SLC5A4, SRD5A1, TAS2R31, TYR

Column: DataSheet1.DOCX-1-MyList_1
Caption: Click here for additional data file
Genes (25): ABCB1, ADORA2B, AGTR1, AKR1B1, ALB, CA1, CA13, CA14, CA2, CA3, CA4, CA5A, CA5B, CA6, CES1, CES2, ESR1, ESR2, MMP1, MMP7, MMP8, PTPN2, SLC28A2, SLC29A1, TERT

Column: DataSheet1.DOCX-1-MyList_2
Caption: Click here for additional data file
Genes (25): AKR1B10, AKR1C3, AMPD3, ATIC, BACE1, CA7, DYRK2, GRM5, HCAR2, IGFBP3, KDM3A, KDM4C, MAPK8, MGMT, PIM1, PLA2G1B, PNP, PTPN1, PYGL, RARS1, RXRA, SERPINE1, TTR, TYMP, TYMS

Column: DataSheet1.DOCX-1-MyList6
Caption: Click here for additional data file
Genes (25): CASP1, CASP2, CASP3, CASP6, CASP7, CASP8, CHIA, DHODH, EGFR, FOLH1, GART, HRAS, IRAK4, LDHA, LDHB, PARP1, PIK3CA, PLA2G10, PLA2G2A, PLA2G5, PPARG, PRKACA, PYGM, SLC10A2, YARS1
